Paper: PMC6978229
Gene lists read by software from the paper's tables and supplementary files (Rummagene). Names were converted to human gene symbols, whatever the organism studied; row order is not kept.

Column: MGG3-8-e1057-s003.docx-0-Gene
Caption: dysregulation in 22q11.2DS and 50 statistically significant genes that may increase one's risk (Tables **S2**)  Click here for additional data file
Genes (31): SLC34A3, FBN3, CD101, TBK1, TMEM132C, CRPPA, TMPRSS6, WDR87, SLC6A5, BLOC1S3, FASN, ZNF844, PCLO, POPDC1, ANKMY1, SULT6B1, ADGRB2, NCOR2, TNK2, OR2L5, GRIN3B, FAT2, PTPRD, ZNF302, ACADL, TBC1D16, ALDH1L2, PAPLN, PRR21, RGS3, URGCP

Column: MGG3-8-e1057-s004.docx-0-Gene
Caption: 22q11.2DS and 50 statistically significant genes that may increase one's risk (Tables S2 and **S3**)  Click here for additional data file
Genes (48): PRR14L, COL4A4, MPND, PINX1, ODAD1, LUZP1, CYP2A7, CEP162, CNTNAP4, ZSCAN5B, OR4D9, ELN, SEC16A, ACTN1, RRBP1, EP300, PIEZO1, ANXA9, TAF1B, SNCAIP, NOL8, TTN, COBL, PLXNA2, CASP5, XKR5, TENM2, CRTAC1, CAPRIN2, COL6A6, MAML2, RPL8, NR3C1, OR1E1, VWA5B1, VARS2, BTN2A2, E2F1, DCAF4, SPTY2D1, GPC1, CHTF18, LTBP1, ODAD3, SPON2, SKIDA1, FMO3, SERPINA9
